Paper: PMC5035020
Source: Rummagene, which extracts columns of genes from supplementary tables. Genes are given as human symbols even where the study used another organism, and not in the table's order.

Column: pntd.0005015.s005.xlsx-T3vsT2-external_gene_name
Caption: and obtained 3134 and 3356 significantly up-/down- regulated DEGS respectively (FDR-adjusted p-value ≤ 0.05) (**S5 Table**)  DEGS list of T2vsT1 and T3vsT2, respectively.(XLSX)  Click here for additional data file
Genes (1971): A2M, ABCB11, ABCB8, ABCG2, ABCG5, ABHD17A, ABHD5, ABHD6, ABI3, ACACA, ACBD4, ACBD7, ACKR5, ACOT4, ACOT8, ACOX1, ACOX2, ACOX3, ACP1, ACP3, ACRV1, ACSBG2, ACSL1, ACSM5, ACSS2, ACTA1, ACTBL2, ACTL7B, ACTMAP, ACTN2, ACTR3B, ACTRT1, ACYP2, ADAM18, ADAM21, ADAM22, ADAM28, ADAM32, ADAMDEC1, ADAMTS12, ADAMTS4, ADAMTS6, ADD3, ADGRB3, ADGRF1, ADRA1B, ADSS1, AFAP1, AFG3L2, AGAP3, AGBL2, AGPAT2, AGTPBP1, AGTR2, AGXT2, AHR, AIG1, AK4, AKAIN1, AKAP8L, ALDH1A1, ALDH1L1, ALDOA, ALG8, ALMS1, ALOX5, ALPK1, ALX4, AMER3, AMN, AMOTL2, AMZ1, ANGPTL3, ANK2, ANKRD10, ANKRD16, ANKRD2, ANKRD29, ANKRD46, ANKRD61, ANO10, ANXA11, AOAH, AP1M1, AP3M1, AP3M2, AP4S1, APEX2, APOA5, APOBEC2, APOM, ARAP1, ARAP2, ARCN1, AREL1, ARF1, ARHGAP21, ARHGAP24, ARHGAP33, ARHGEF10L, ARHGEF25, ARHGEF33, ARHGEF37, ARHGEF7, ARID4B, ARL10, ARL5C, ARMC5, ARMC6, ARMC8, ARMCX2, ARMCX4, ARSI, ASAH1, ASB11, ASB15, ASCC1, ASF1A, ASGR2, ASIP, ASTE1, ASXL1, ATF7IP2, ATM, ATOX1, ATP1A2, ATP1B1, ATP5F1A, ATP5MC3, ATP5PO, ATP6V0E2, ATP8B1, ATP8B3, ATXN7L1, ATXN7L3, B3GNT8, B4GALT5, BAG4, BAG6, BAIAP2, BAK1, BAP1, BARX1, BATF, BCAR1, BCL2, BCO1, BEND6, BEX4, BEX5, BHLHA9, BICC1, BICD2, BICDL1, BICRAL, BIN3, BIRC5, BLMH, BLNK, BLOC1S3, BLTP2, BLZF1, BMAL1, BMP5, BOLA3, BPIFA1, BPIFB4, BRCA1, BRCC3, BRPF3, BRWD1, BSG, BSND, BST1, BTNL9, C10orf120, C10orf90, C14orf119, C16orf90, C17orf67, C19orf18, C1QB, C1QBP, C1QL3, C1S, C1orf35, C1orf74, C22orf15, C2CD2, C2CD3, C2orf78, C3orf18, C4BPA, C5orf34, C5orf58, C6orf120, C6orf132, C6orf58, C6orf62, C8A, C8orf34, C9orf152, C9orf85, CA10, CA5A, CA9, CABP1, CABP2, CABP4, CACHD1, CACNA1C, CACNG6, CADPS, CALB1, CALHM5, CALML5, CALR, CAMK1, CAP2, CAPZB, CARD11, CARD14, CASKIN2, CASP3, CASP8AP2, CASQ1, CASTOR1, CATSPERE, CATSPERH, CAVIN1, CBX2, CC2D1A, CC2D1B, CCDC102B, CCDC149, CCDC152, CCDC170, CCDC183, CCDC51, CCDC54, CCDC62, CCDC8, CCL14, CCL22, CCM2L, CCND2, CCNL2, CCNP, CCP110, CCT3, CD180, CD1E, CD207, CD244, CD247, CD300LB, CD320, CD40LG, CD5L, CD84, CDC25A, CDC25B, CDC42BPG, CDC50B, CDCA2, CDCA3, CDH11, CDH13, CDH20, CDSN, CEACAM19, CEBPZ, CENPE, CENPP, CEP131, CEP170, CEP20, CEP250, CEP295, CEP78, CEP85L, CERCAM, CERS3, CFAP184, CFAP410, CFAP418, CFAP70, CFAP77, CFDP1, CGAS, CHD2, CHEK1, CHEK2, CHID1, CHMP1B, CHMP2A, CHMP6, CHORDC1, CHPF2, CHRM4, CHRNA1, CHRNA3, CHRNA6, CHRNE, CIAPIN1, CIDEC, CIMAP1D, CIMIP2A, CIMIP2B, CIRBP, CIRSR, CIT, CKAP5, CLBA1, CLCN5, CLDN11, CLDN12, CLDN20, CLEC16A, CLEC2L, CLEC3A, CLEC4A, CLEC4F, CLIC1, CLIC2, CLINT1, CLIP1, CLIP2, CLMB, CLN8, CLPSL2, CLRN2, CLTA, CMTR2, CNBD1, CNBP, CNDP2, CNKSR1, CNPY1, CNTN4, CNTN5, CNTN6, COA7, COL12A1, COL1A1, COL21A1, COL27A1, COL5A1, COL6A2, COL9A1, COLEC10, COLEC11, COPG2, COPS4, COPS5, COPS7A, COQ10A, COQ4, CORO6, COTL1, COX20, COX6A1, COX6B1, CPA1, CPB1, CPM, CPSF7, CPXM1, CPXM2, CRABP1, CRACD, CRB3, CREB3L3, CRISP1, CRISPLD1, CRTAC1, CSNK2B, CSPG5, CTDSP2, CTSA, CTSO, CTTNBP2, CTU2, CUEDC1, CWC27, CXorf38, CYB5B, CYB5R5, CYGB, CYP11A1, CYP1A1, CYP1A2, CYP26A1, CYTH2, DAP3, DBH, DBNDD2, DBP, DBR1, DBX1, DCAF1, DCAF10, DCAF12, DCAF16, DCAF6, DCBLD1, DCDC2, DCLK3, DCTD, DCTN3, DCUN1D5, DDHD2, DDIT3, DDOST, DDR1, DDX3X, DDX43, DEDD, DEFB1, DEFB116, DEFB124, DEFB129, DELE1, DENND10, DENR, DGLUCY, DHCR24, DHRS12, DHRS7C, DHX15, DHX29, DHX30, DIAPH1, DIAPH2, DIPK1B, DIPK2B, DKC1, DLG5, DLL1, DLL3, DLX3, DLX6, DMAP1, DMXL1, DNAAF5, DNAI2, DNAJB12, DNAJC6, DNAJC9, DNAL1, DNASE1, DNASE1L3, DNASE2, DNPH1, DNTT, DOCK5, DOCK9, DOK6, DPEP2, DPP4, DPP6, DPP9, DRC10, DRC3, DRC8, DRD1, DSC2, DSEL, DTNA, DTX3, DUSP15, DUSP22, DYDC2, DYNC1I2, DYNLT5, DYRK3, DZIP1L, E2F1, E2F2, E2F3, EBAG9, EBF2, EBPL, ECI2, EEFSEC, EFCAB8, EFHD2, EFNB2, EFR3A, EGFLAM, EGLN1, EGR4, EHD1, EHMT2, EIF2AK1, EIF2S2, EIF3I, EIF4A3, EIF4E3, EIF4H, EIPR1, ELF3, ELL, ELOVL4, EMC8, EMILIN2, EML1, EMP2, EMP3, EMSY, EMX1, ENHO, ENKD1, ENOX1, ENTPD2, ENTPD4, ENTPD5, EPAS1, EPB41L3, EPB41L4B, EPDR1, EPG5, EPN3, EPS8L1, ERCC6, ERCC8, ERGIC1, ERI1, ERI3, ESD, ESF1, ESYT1, ESYT2, ETFDH, EVA1A, EVC, EXOC2, EXOC3L2, EXOSC8, EYS, F11R, F2, FAAP24, FAF2, FAM124A, FAM135A, FAM13C, FAM161B, FAM163B, FAM170B, FAM171A2, FAM177A1, FAM180A, FAM204A, FAM217A, FAM219B, FAM3A, FAM3B, FANCI, FATE1, FBP2, FBXL18, FBXL20, FBXO2, FBXO22, FBXO30, FBXO38, FBXO44, FBXO47, FBXW9, FCER1G, FCGR3A, FCHO2, FCHSD1, FCHSD2, FCMR, FCSK, FDCSP, FDXR, FECH, FEZ1, FGD1, FGF22, FGFR1, FGL1, FGR, FHIP2B, FIG4, FIGNL1, FKBP14, FKBP15, FKBP6, FKBP8, FKBP9, FLII, FLVCR1, FMN2, FOS, FOXG1, FOXH1, FOXL1, FOXP1, FOXR2, FPGT, FRA10AC1, FREM2, FREY1, FRY, FSCB, FSHR, FSTL3, FUNDC1, FUNDC2, FUT4, G2E3, GAB3, GAB4, GABRG3, GABRQ, GABRR1, GAL3ST3, GALNT12, GALNT13, GALNT18, GALP, GALR2, GAPDHS, GAREM1, GARIN3, GARRE1, GAS2, GAS2L2, GATAD2B, GATB, GATD1, GBA1, GC, GCN1, GDF15, GDF3, GDPD3, GEMIN7, GET4, GFRA2, GFRA4, GFY, GGPS1, GGT6, GGT7, GIMAP6, GIMAP8, GINS3, GJB5, GJC1, GLMP, GLOD4, GLRA1, GLRB, GLRX, GLS2, GLYR1, GMEB1, GMEB2, GNA11, GNAI2, GNAL, GNL1, GNL3, GOLGA4, GOLGA7, GOLGA7B, GORASP1, GOSR1, GP2, GPALPP1, GPATCH11, GPN2, GPNMB, GPR152, GPR155, GPR157, GPR174, GPR179, GPR20, GPRIN2, GPRIN3, GPS2, GPSM1, GPX8, GRB2, GRB7, GREB1L, GRID1, GRIFIN, GRIN3B, GRK2, GRN, GRPEL2, GRWD1, GSDMD, GSE1, GSN, GSTZ1, GTF2F2, GTF2H1, GTF2H5, GUCA1A, GUCY1A2, GZF1, H3-4, H4C3, HABP4, HACD1, HACL2, HAND1, HARBI1, HAUS1, HBP1, HCAR1, HDGF, HDGFL1, HEATR6, HECA, HEPH, HERC3, HERC4, HERC6, HGSNAT, HIKESHI, HK3, HLA-DOA, HLTF, HM13, HMGN4, HMGN5, HNF1B, HNMT, HNRNPAB, HNRNPDL, HNRNPH2, HNRNPU, HOOK1, HOXB1, HOXB8, HOXD13, HPN, HR, HS6ST1, HS6ST3, HSCB, HSD17B10, HSD17B14, HSD17B3, HSD17B6, HSD17B7, HSD3B7, HSPA14, HSPA1A, HSPA1L, HSPA5, HSPB8, HSPB9, HSPG2, HSPH1, HTR1F, HTR3A, HYAL1, HYDIN, HYLS1, HYOU1, IBSP, ID3, IDH2, IDH3A, IDH3G, IER5, IFITM5, IFNG, IFRD1, IFT25, IFT43, IGFBP3, IGFLR1, IKZF4, IKZF5, IL12RB2, IL15RA, IL17B, IL17RC, IL19, IL20RB, IMPA2, ING1, ING4, INKA1, INPP5F, INPP5J, INSIG1, INSRR, INTS10, INTS15, INTS7, IP6K1, IQCN, IQUB, IRAK1, IRF4, IRF6, IRS2, ISG20L2, ISL1, ISL2, ISOC2, ITCH, ITGA2, ITGA3, ITGA9, ITGBL1, ITPA, ITPKC, IVL, JAKMIP2, JRKL, KASH5, KCNE2, KCNH7, KCNIP1, KCNJ16, KCNJ3, KCNK2, KCNMA1, KCNMB1, KCNQ2, KCNQ5, KCNT2, KCNU1, KCTD1, KCTD15, KCTD19, KCTD2, KCTD4, KDM1A, KDM1B, KDM4A, KDSR, KHDC3L, KIF13A, KIF15, KIF19, KIF1C, KIF24, KIF2A, KIFAP3, KIRREL3, KLB, KLC2, KLF4, KLF9, KLHDC3, KLHL17, KLHL36, KLHL38, KLHL7, KMO, KMT2A, KMT2C, KMT5C, KPNA3, KPNA6, KRABD2, KRABD3, KRABD5, KRTAP3-1, KRTCAP2, KRTDAP, LACTBL1, LAG3, LAMA1, LAMA3, LAMC2, LAMC3, LAMTOR1, LAS1L, LAX1, LBX2, LCN12, LCN15, LCOR, LDB2, LDLRAP1, LEF1, LENEP, LEPROTL1, LGI2, LHX5, LIAT1, LIF, LIMD1, LIMK2, LIN28B, LIN52, LIN54, LIN9, LITAF, LLPH, LMNA, LMOD1, LMOD2, LMTK3, LNPK, LOXL1, LPXN, LRFN2, LRIT1, LRP11, LRP2, LRP2BP, LRPPRC, LRRC56, LRRC63, LRRC7, LRRC71, LRRIQ4, LRRK1, LRSAM1, LSM12, LSM14A, LSM2, LSMEM1, LST1, LTBP4, LURAP1, LY6D, LY6E, LY6G5C, LY6G6C, LY96, LYL1, LYPD5, LYPLAL1, LYZL4, LZIC, MACROH2A2, MADCAM1, MAK16, MAML1, MAML3, MAN2A2, MANBA, MAP1LC3A, MAP3K19, MAP3K7, MAP7D3, MAPK3, MAPK8, MARK3, MAST2, MAT1A, MATCAP1, MATN1, MBD5, MBNL1, MBNL3, MBOAT1, MBTPS1, MCCC2, MCF2L, MCM9, MCRIP2, MCTP2, MDN1, MECR, MED11, MED13L, MED14, MED28, MED30, MEF2A, MEF2B, MEGF8, MEI4, MEIG1, MEIOC, MEIS3, MEP1A, MEPE, METAP1D, METTL1, METTL8, MFAP2, MGAT4D, MGST3, MIB1, MIB2, MIDEAS, MIER1, MIOS, MIPOL1, MISP, MKS1, MLEC, MLLT10, MMP12, MMP16, MMP19, MMP23B, MMP7, MOCOS, MOK, MON2, MORF4L2, MORN4, MOSPD2, MPG, MPIG6B, MRM2, MROH6, MRPL10, MRPL11, MRPL24, MRPL37, MRPL45, MRPL48, MRPL50, MRPS11, MRPS18C, MRPS23, MS4A7, MSC, MSH6, MSN, MSRB3, MST1R, MT-ND1, MTA1, MTCP1, MTIF2, MTRES1, MTSS1, MTSS2, MUC5B, MUCL3, MUTYH, MXI1, MXRA7, MXRA8, MYBL2, MYCBPAP, MYH1, MYL6, MYLK4, MYO16, MYO1C, MYO3B, MYO6, MYOM1, MYRIP, MYT1L, MZF1, N4BP2L1, NAA20, NAA25, NACC1, NACC2, NADK, NAE1, NALCN, NAPA, NAPB, NAT9, NAXD, NBEAL2, NCAPD2, NCKAP5, NCLN, NCOA6, NCOA7, NCSTN, NDE1, NDP, NDUFAF7, NDUFS3, NDUFS6, NEBL, NECAB3, NEDD4L, NEK9, NEMP1, NEURL2, NEUROG2, NFAT5, NFATC2IP, NFKBIB, NFX1, NHSL1, NINJ1, NIPAL3, NIPSNAP3A, NKAPL, NKX2-6, NLE1, NLRC3, NME4, NMNAT2, NMUR2, NOL9, NOP56, NOVA1, NPFFR1, NPPC, NPR2, NPR3, NPTX2, NQO1, NR2F2, NR3C1, NRF1, NRIP1, NSD1, NSL1, NSUN7, NTMT1, NTN1, NTNG2, NTPCR, NTRK2, NTSR1, NUBP1, NUBPL, NUCKS1, NUP155, NUP188, NUP210, NUP58, NUPR2, NXPH2, NYX, OCLN, ODF4, OGN, OLIG3, OMD, OPRD1, OPRM1, OR10G3, OR10T2, OR1N1, OR2W3, OR3A2, OR52E2, OR52J3, OR6C4, OR6F1, OR6K2, ORAI3, ORC3, ORC4, OSBP2, OSTC, OSTF1, OTOP3, OTUD3, OTUD7A, P2RY10, PABIR2, PABPC1, PACRGL, PAFAH1B2, PAK1, PALD1, PAN2, PAPOLG, PAQR4, PAX4, PBLD, PBX3, PCCA, PCGF1, PCID2, PCNX2, PCOLCE2, PCP4L1, PCSK1N, PCSK5, PCTP, PCYOX1L, PDC, PDCD11, PDCL2, PDE10A, PDE4B, PDE4D, PDE6C, PDGFRB, PDIA3, PDLIM3, PDP2, PDPN, PDPR, PDS5A, PDSS2, PDXDC1, PDZK1IP1, PEAK1, PER3, PERP, PET100, PEX3, PGBD5, PGGHG, PGPEP1L, PHACTR4, PHB1, PHF10, PHF13, PHF23, PHF8, PHKG1, PHKG2, PHLDB3, PHLPP1, PHLPP2, PHYH, PIERCE1, PIGW, PIK3CD, PIK3R6, PIMREG, PIP4K2A, PIP4K2B, PIRT, PITPNB, PITPNM2, PIWIL2, PKNOX2, PKP3, PLA2R1, PLAC8L1, PLCE1, PLD6, PLEKHA1, PLEKHB1, PLEKHG1, PLEKHM1, PLIN3, PLIN4, PLIN5, PLRG1, PLXDC1, PLXNA3, PLXNB3, PMAIP1, PNCK, PNISR, PNMA2, PNMA6A, PNMA8A, PNMT, PNPLA4, PNPO, POLR1C, POLR1E, POLR1F, POLR2I, POLR3K, POLRMT, POT1, PPARGC1A, PPIF, PPM1M, PPP1CA, PPP1R15A, PPP1R16B, PPP1R17, PPP1R18, PPP1R26, PPP1R37, PPP1R9A, PPP2R2B, PPP2R2C, PPP2R5A, PPP2R5C, PPP3CB, PPP3CC, PPP5C, PPP6R1, PRADC1, PRAM1, PRDM15, PRDX1, PRDX2, PRDX6, PRELID3A, PRELP, PRKAB1, PRKAG2, PRKAR1A, PRKCG, PRKX, PRLR, PROSER3, PROX1, PRPF18, PRPF39, PRPS2, PRPSAP1, PRR14, PRR15L, PRR19, PRR36, PRRX2, PRSS38, PRSS48, PSD, PSKH1, PSKH2, PSMB8, PSMC4, PSMD13, PSMD6, PSPN, PSTK, PSTPIP1, PTCH1, PTGER3, PTGES3L-AARSD1, PTGR1, PTGR3, PTK7, PTP4A1, PTPRF, PTPRH, PTPRJ, PTPRM, PURG, PXDN, PXK, PXMP4, PXYLP1, PYGM, QKI, QNG1, QPCTL, R3HCC1, RAB11B, RAB13, RAB14, RAB25, RAB27B, RAB39B, RAB40C, RAB4A, RAB7A, RAB8A, RAC1, RAD21, RAD51AP1, RAG1, RALGAPA2, RALGPS1, RAMP2, RANBP2, RANGRF, RASA2, RASA3, RASD1, RASGEF1B, RASGRP3, RASGRP4, RASL11A, RBFA, RBFOX3, RBM4, RBM42, RBMX, RBPMS, RCAN1, RCC1, RDH10, RDH5, RECQL5, REEP3, RFC3, RFFL, RFK, RFX1, RFX2, RGCC, RGS1, RGS13, RGS18, RGS21, RHAG, RHBDD3, RHCG, RHOG, RIC8A, RIN3, RING1, RIPK1, RMI1, RMND1, RMND5B, RNASEH2B, RNF126, RNF138, RNF144B, RNF150, RNF152, RNF215, RNF5, RNFT2, RNMT, RO60, ROR1, RORB, RPAIN, RPH3AL, RPL19, RPL21, RPL3, RPRML, RPS16, RPS21, RPS27, RPS28, RPUSD3, RSF1, RSPH3, RSRC1, RSRP1, RUBCNL, RUFY2, RUNX3, RUVBL1, RUVBL2, RXRB, RYBP, RYR2, S100A12, S100A4, S100A5, S100A6, S1PR4, SACK1B, SACK1C, SAE1, SAMD10, SAMD12, SAMD4B, SAMD5, SAPCD1, SARAF, SART1, SAXO4, SAXO5, SAXO6, SBK3, SCAF8, SCAPER, SCGN, SCHIP1, SCIMP, SDF4, SDHB, SDSL, SEC13, SEC14L3, SEC31A, SEC61A1, SEC62, SEC63, SEMA3F, SEMA4A, SEMA4D, SEMA6A, SERAC1, SERINC4, SERP1, SERPINA7, SERPINB13, SETD3, SETD9, SETMAR, SEZ6L2, SF1, SF3A1, SFRP2, SFT2D2, SFXN2, SFXN4, SGK2, SGMS2, SH2D2A, SH2D7, SH3BGRL, SH3GLB2, SH3RF2, SH3RF3, SH3TC1, SH3YL1, SHC1, SHC2, SHC3, SHISA5, SHISA9, SHISAL2A, SHOX2, SHROOM4, SIDT2, SIGLEC1, SIRAL1, SIRT2, SIRT4, SIX3, SKAP1, SLAMF1, SLAMF7, SLC10A2, SLC16A11, SLC16A13, SLC17A7, SLC18A1, SLC18A3, SLC24A3, SLC25A16, SLC25A22, SLC25A29, SLC25A38, SLC26A4, SLC2A4, SLC2A6, SLC2A8, SLC30A10, SLC30A5, SLC30A8, SLC31A1, SLC35A1, SLC35B2, SLC35D2, SLC35E2B, SLC35G1, SLC38A3, SLC39A13, SLC39A7, SLC3A1, SLC44A1, SLC45A1, SLC4A5, SLC5A1, SLC68A1, SLC6A1, SLC7A10, SLC7A6, SLC8A2, SLC9A1, SLC9A6, SLCO2A1, SMAD4, SMAD9, SMCHD1, SMIM23, SMIM9, SMOX, SMPD3, SMPDL3A, SMTNL1, SMU1, SNAP47, SNCG, SNF8, SNTA1, SNTN, SNUPN, SNW1, SNX13, SNX25, SNX3, SNX31, SOCS3, SOCS4, SOD2, SOHLH1, SORCS1, SORCS3, SOSTDC1, SOX13, SOX21, SOX6, SP2, SP5, SPACA9, SPART, SPAST, SPATA25, SPATA31D1, SPATA6, SPATS1, SPDL1, SPEF2, SPHK2, SPINK2, SPINK6, SPMIP3, SPMIP4, SPOCK2, SPON1, SPOP, SPOUT1, SPR, SPRY3, SPTA1, SPTBN2, SPTLC2, SPTLC3, SRBD1, SREK1IP1, SRGAP1, SRGAP3, SRI, SRP54, SRP68, SRP72, SRPK2, SRPK3, SRPX, SRPX2, SRRM5, SRSF4, SS18L2, SSMEM1, SSR3, ST3GAL3, ST3GAL4, ST6GALNAC2, ST8SIA5, STAB1, STARD3NL, STAT6, STC2, STEAP3, STIM2, STIP1, STK35, STK39, STMN2, STON2, STPG1, STRA8, STRIP2, STRN, STX19, STX4, SUCNR1, SULF2, SULT1C2, SULT1E1, SUMF1, SUMF2, SUMO4, SUPT4H1, SURF1, SURF2, SURF6, SUSD3, SWT1, SYCE2, SYMPK, SYNE1, SYNGR2, SYNPR, SYT13, SYTL2, TAAR1, TAB2, TAC1, TACC2, TADA1, TAF12, TAF1C, TAF5, TAFA2, TANC1, TAP1, TARS1, TAS1R2, TAS2R1, TAS2R16, TAX1BP1, TBC1D10B, TBC1D19, TBC1D2, TBC1D31, TBCK, TBL1Y, TBX20, TBX21, TBXT, TCEANC2, TDP1, TDRD3, TEAD3, TECRL, TEDC1, TEKT1, TEKTIP1, TEKTL1, TENM3, TFAM, TFDP2, TFE3, TFEC, TGFB1I1, TGM6, TGM7, THADA, THBS3, THG1L, THNSL1, THOC1, TIAM2, TIFA, TIGD2, TIMM50, TIPE3, TJAP1, TLE4, TLR1, TLR4, TLR5, TLR7, TM4SF1, TM4SF5, TMC1, TMC7, TMCO4, TMED8, TMEM101, TMEM106B, TMEM126B, TMEM135, TMEM150B, TMEM154, TMEM161A, TMEM163, TMEM165, TMEM182, TMEM190, TMEM200C, TMEM208, TMEM234, TMEM239, TMEM240, TMEM248, TMEM52, TMEM53, TMEM91, TMPRSS11E, TMPRSS2, TMPRSS4, TNFRSF13B, TNNI2, TNP2, TNPO3, TOE1, TOM1L1, TOR2A, TP53BP1, TP53I11, TP53INP1, TP53RK, TPD52L3, TPM3, TPM4, TPPP3, TPR, TPRKB, TRAF3IP2, TRAFD1, TRAM1L1, TRAPPC4, TRARG1, TREM2, TRERF1, TRIM21, TRIM25, TRIM42, TRIM46, TRIM68, TRIM72, TRIML1, TRIP11, TRMT11, TRMT61A, TRNAU1AP, TRPA1, TRPM2, TSC1, TSC22D2, TSEN54, TSFM, TSG101, TSLIG2, TSPAN18, TSPO2, TSPOAP1, TSSC4, TTC17, TTC33, TTC39C, TTC7A, TTC8, TTLL2, TTPAL, TTYH2, TUBA1C, TUBGCP2, TUBGCP3, TULP1, TUT4, TUT7, TWIST1, TXN, TXNDC2, TYR, UAP1L1, UBA5, UBA52, UBA6, UBAC2, UBC, UBE2K, UBE2Q1, UBE4B, UBOX5, UBQLN4, UBR2, UBTD1, UCHL5, UCKL1, UCP2, UFL1, ULK4, UMOD, UNC45A, UNC5CL, UNK, UPF1, UQCR10, URI1, UROC1, USH1C, USH1G, USH2A, USP14, USP20, USP22, USP24, USP26, USP42, UTP15, UTP3, UXT, VAMP1, VAMP7, VAT1L, VAV2, VEGFB, VGLL1, VGLL4, VIM, VIPR2, VMA21, VPS13A, VPS37A, VPS37B, VSIG4, VSX1, WAPL, WBP4, WDR18, WDR25, WDR59, WDR5B, WDR70, WDR83OS, WDR89, WDTC1, WFDC2, WFDC8, WFS1, WHR1, WIPF1, WNK3, WNT5B, WNT7A, WNT9B, WTIP, XAF1, XPO6, XPOT, XRCC3, XRN2, XRRA1, YBEY, YOD1, YPEL3, YPEL4, YTHDF1, ZBED1, ZBED6, ZBED8, ZBTB17, ZBTB22, ZBTB24, ZC3H10, ZC4H2, ZCCHC13, ZCCHC24, ZCCHC7, ZCCHC8, ZDHHC7, ZFHX4, ZFP1, ZFP42, ZFP82, ZFP90, ZFYVE1, ZHX1, ZIC1, ZNF140, ZNF154, ZNF185, ZNF200, ZNF234, ZNF239, ZNF263, ZNF268, ZNF32, ZNF34, ZNF341, ZNF345, ZNF354C, ZNF385D, ZNF414, ZNF416, ZNF445, ZNF451, ZNF462, ZNF48, ZNF507, ZNF532, ZNF549, ZNF565, ZNF569, ZNF582, ZNF593, ZNF607, ZNF667, ZNF677, ZNF704, ZNF75D, ZNF770, ZNF792, ZNF800, ZNFX1, ZNRF1, ZSCAN2, ZSCAN30, ZSWIM8, ZXDC

Column: pntd.0005015.s002.xlsx-Primer_design-Gene_Symbol
Caption: 1:4 dilution series over 7 points, and efficiencies for all primers were between 95–110% (**S2 Table**)  Primer-design and qPCR results.(XLSX)  Click here for additional data file
Genes (9): A2M, IFNG, IL10, IL1A, IL4, PPARA, SKI, SMAD7, TREM1

Column: pntd.0005015.s004.xlsx-Sheet1-Gene_name
Caption: When the three post-vaccination time-points (T1-T3) were combined together for this analysis, 36 DEGS (**S4 Table**)  Thirty-six DEGS from vaccinated versus control animals.(XLSX)  Click here for additional data file
Genes (27): ALDH5A1, BCR, CAMTA1, CFAP96, DOP1B, ELOVL2, FASTKD1, FUT8, GCNT1, HIP1, HNF4A, IFT38, LBH, NDUFB8, PARD3B, PTPN21, PYGB, RRH, RTN4, SLC22A17, SLC46A3, SPTB, ST6GAL1, TRIO, VAT1, ZNF277, ZNF438
